Paper: PMC8684841
Gene lists read by software from the paper's tables and supplementary files (Rummagene). Names were converted to human gene symbols, whatever the organism studied; row order is not kept.

Column: atcs-27-355.nxml--Gene
Caption: **Table 1**  Primers for quantitative real-time reverse transcription polymerase chain reactionCOL1a1MMP2MMP14TNFαIFN-γCCL19CCL21CXCL12CXCL13β-actin
Genes (6): CCL19, CCL21, CXCL12, CXCL13, MMP14, MMP2
